Source: Rummagene, which extracts columns of genes from supplementary tables. Genes are given as human symbols even where the study used another organism, and not in the table's order.

Genes (28): ACE2, AGT, AGTR1, AGTR2, AGTRAP, ARRB1, CPA3, CTSS, CYBA, DRD3, ECE1, EDNRB, ELN, ENPEP, GNB1, GNB2, LTB4R, MAS1, MIF, NDST2, NLN, NOX1, PRCP, PREP, REN, RNPEP, RPS6KA2, RXFP4
Column: srep02467-s3.xls-Angio_bovine-Unnamed_3
Caption: Supplementary InformationDataset S2

Paper: PMC3747509
